Paper: PMC4500038
Gene lists read by software from the paper's tables and supplementary files (Rummagene). Names were converted to human gene symbols, whatever the organism studied; row order is not kept.

Column: v1.xml-Table_1-Gene_name
Genes (38): C1QBP CALU CCNC DECR1 EIF4H HCFC1 HNRNPA3 MED1 MED10 MED12 MED13 MED14 MED15 MED16 MED17 MED18 MED20 MED22 MED23 MED24 MED25 MED26 MED27 MED30 MED31 MED4 MED6 OGT PHB2 PRDX1 RPL10L RPS11 SNX9 VAPA VAPB YWHAB YWHAQ YWHAZ
